Gene lists read by software from the paper's tables and supplementary files (Rummagene). Names were converted to human gene symbols, whatever the organism studied; row order is not kept.

Genes (89): CNDP2, GLIPR2, HABP2, OAS3, ZRANB2, DTX3L, MAPK9, TGOLN2, AHSG, GADD45GIP1, UQCRB, CHMP5, IDI1, SUSD2, WBP11, SNAPIN, IRAK2, GEMIN6, MYG1, MLF2, PLOD2, DRAP1, TGFBI, RBM39, SCD, MX1, GNG12, RNPS1, FADS2, IFIT1, JUN, CMIP, HSPG2, PRPF40A, NOC3L, LGALS3BP, RPS10, BASP1, WDR46, H1-4, MAP2K2, CD55, OASL, PARP9, CANX, NUCB2, TOMM6, SRSF5, APOE, DUSP1, FTO, GOSR1, NOC4L, EGLN1, BAG3, RBM27, ARGLU1, APOC3, FAM162A, FTL, SRRM2, JAK1, KDM3B, PTPRF, KRT10, ETHE1, AGPAT3, RIN1, APP, SSR2, FTH1, ABHD16A, SRXN1, AHNAK, ATP5MJ, LUC7L2, TMED3, COL18A1, PFDN1, NUP43, STAT2, TMED2, PSAP, NEDD4, CPD, ARL6IP4, NRCAM, FDFT1, AARS1
Column: oncotarget-08-104057-s002.xlsx-Mm_C_6_h-different_proteins-Unnamed_2
Caption: 134 proteins were differently expressed (1.2-fold change cutoff and p value less than 0.05, **Supplementary Table 1**)

Genes (133): MICOS10, HABP2, DAD1, PLOD2, HELLS, WBP11, SRSF9, RPS25, CDA, KRT10, GNG12, HMGCS1, SLC25A3, JUN, EGLN1, WWTR1, ATP5MJ, PAK4, ST13, XPC, UHRF1, ITIH2, ZNF574, ATP5MC1, RPLP1, PIR, TMEM97, RNPS1, DHCR24, NDUFS8, CPD, FTO, SF3B5, MT2A, PLP2, NUBP2, DCTPP1, TMBIM1, MLF2, S100A13, NUCB2, ROMO1, SNRPB, PTPRF, SRPX, MLEC, FADS2, SLC25A11, SCARB2, CNDP2, GPT2, ZRANB2, CYP24A1, PCOLCE2, NDUFB4, UBE2C, AHNAK, RBM39, EIF4B, UQCRB, SSR2, ERGIC3, CLPTM1L, LAMC2, RTN3, ETHE1, MTA1, STT3A, RBMX, YIPF5, ADSL, TUBB4B, RBMS1, NOC4L, UQCR10, NDUFA12, DUSP1, HDDC2, LRCH3, S100A4, CTSL, GORASP2, ATP5PB, TUBB2A, AARS1, MTX2, CST3, RHOB, HTRA1, MKI67, RNF170, KDM3B, S100A11, F5, AKT1S1, SSR4, COX7A2L, MBOAT7, HGFAC, PRRC2A, RAPGEF1, EMC4, SEL1L, ABHD16A, TMED2, RANBP1, CCDC90B, SCD, RPL29, CSNK2B, NLN, TMED7, MYG1, HBG1, GCSH, IDI1, TM9SF2, PLSCR1, SRA1, EDF1, PYM1, ATP5MK, COX7A2, EEF1E1, HLA-B, MRM3, HARS2, DNAJB11, MRPS18B, TSPAN6, TMED3, BCS1L, TEFM
Column: oncotarget-08-104057-s002.xlsx-Mm_C_12_h-different_proteins-Unnamed_2
Caption: 134 proteins were differently expressed (1.2-fold change cutoff and p value less than 0.05, **Supplementary Table 1**)

Paper: PMC5732787
